Paper: PMC9972154
Source: Rummagene, which extracts columns of genes from supplementary tables. Genes are given as human symbols even where the study used another organism, and not in the table's order.

Column: CAM4-12-5009-s001.xlsx-Sheet1-Table_S1_The_cuproptosis-related_lncRNAs
Caption: Thereafter, we carried out the Pearson correlation analysis to identify 696 cuproptosis‐related lncRNAs (Table **S1**)  Table S1  Click here for additional data file
Genes (19): ATP7A, ATP7B, CDKN2A, DBT, DLAT, DLD, DLST, FDX1, GCSH, GLS, LIAS, LIPT1, LIPT2, MTF1, NFE2L2, NLRP3, PDHA1, PDHB, SLC31A1
